Paper: PMC10300104
Gene lists read by software from the paper's tables and supplementary files (Rummagene). Names were converted to human gene symbols, whatever the organism studied; row order is not kept.

Column: mmc1.pdf-0-LIAS
Caption: Supplementary material
Genes (5): LIPT1, MTF1, PDHA1, PDHB, SLC31A1
